Gene lists read by software from the paper's tables and supplementary files (Rummagene). Names were converted to human gene symbols, whatever the organism studied; row order is not kept.

Genes (10): VEGFA, FLT1, NRP2, VEGFC, VEGFB, NRP1, VEGFD, FLT4, PGF, KDR
Column: 41380_2019_458_MOESM2_ESM.docx-0-gene; 41380_2019_458_MOESM2_ESM.docx-1-Gene; 41380_2019_458_MOESM2_ESM.docx-3-Unnamed_0; 41380_2019_458_MOESM2_ESM.docx-4-Unnamed_0; 41380_2019_458_MOESM2_ESM.docx-6-Unnamed_0; and 6 more
Caption: Supplementary Tables 1-12

Genes (8): NRP1, VEGFA, PGF, NRP2, FLT4, VEGFB, KDR, FLT1
Column: 41380_2019_458_MOESM2_ESM.docx-2-Gene
Caption: Supplementary Tables 1-12

Genes (6): VEGFD, VEGFC, KDR, NRP1, VEGFA, NRP2
Column: 41380_2019_458_MOESM2_ESM.docx-10-Unnamed_0
Caption: Supplementary Tables 1-12

Paper: PMC6980445
